Source: Rummagene, which extracts columns of genes from supplementary tables. Genes are given as human symbols even where the study used another organism, and not in the table's order.

Genes (8): F5 F7 F9 ATP5PF F3 F2 F8 F10
Column: SC-OLF-D6SC07010H-s001.pdf-5-Unnamed_0

Paper: PMC13795365
